Source: Rummagene, which extracts columns of genes from supplementary tables. Genes are given as human symbols even where the study used another organism, and not in the table's order.

Genes (330): A1BG, A2M, ABRACL, ACSS2, ACTBL2, ACTN1, ACTN4, ADSS2, AFM, AGT, AHSG, ALAD, ALDOA, ALPK2, AMBP, ANK1, ANO4, ANXA1, APCS, APOA1, APOA2, APOA4, APOB, APOC3, APOD, APOE, APOH, APOL1, APOM, ARG1, ARHGDIB, ARPC2, ATRN, AZGP1, B2M, BASP1, BLVRB, BPGM, BPI, BTD, C1QA, C1QB, C1QC, C1QTNF4, C1R, C1RL, C1S, C3, C4A, C4B, C4BPA, C5, C6, C7, C8A, C8B, C8G, C9, CA1, CA2, CAB39, CALML5, CAMP, CAP1, CAPG, CAPZA1, CAPZB, CARD9, CASP14, CAT, CD14, CD44, CD5L, CDSN, CFB, CFH, CFHR1, CFHR2, CFHR5, CFI, CFL1, CHI3L1, CHIT1, CLIC1, CLU, COL1A1, COL1A2, CORO1A, CP, CPB2, CPN1, CPN2, DCD, DDX25, DMD, DNAH2, DSC1, DSG1, DSP, ECM1, EEF1G, EEF2, EFEMP1, ELANE, EMILIN1, ENDOD1, ENO1, ENO2, F10, F12, F13A1, F13B, F2, F5, F9, FABP5, FBLN1, FCN3, FERMT3, FGA, FGB, FGG, FKBP1A, FLNA, FN1, FTH1, FTL, GAPDH, GC, GDI2, GIGYF2, GLOD4, GOT2, GP1BA, GP6, GPI, GPLD1, GPX3, GSN, GSTO1, GSTP1, H1-5, H4C1, HBB, HBD, HK3, HNRNPAB, HNRNPD, HNRNPK, HP, HPR, HPX, HRG, HSP90AB1, HSP90B1, HSPA5, HSPG2, IGFALS, IQGAP1, ITGA2B, ITIH1, ITIH2, ITIH3, ITIH4, JCHAIN, JUP, KIF14, KLKB1, KNG1, KPLCE, KPRP, KRT2, KRT6B, KRTAP11-1, LCE3D, LCN2, LCP1, LDHA, LDHB, LGALS3BP, LGALS7, LMNB1, LPA, LRG1, LTA4H, LTBP1, LTF, LUM, LYZ, MAST4, MBL2, MDH1, MDH2, MIDEAS, MMP9, MMRN1, MNS1, MPO, MSN, MYH9, NCAM1, NEU3, NID1, NPC2, NR0B1, NRP1, OIT3, OLA1, OLFM4, ORM1, ORM2, PA2G4, PARVB, PDIA3, PDIA6, PFN1, PGD, PGK1, PGLYRP1, PGLYRP2, PHF8, PIP, PITPNB, PKM, PLG, PNP, PON1, PPBP, PPIA, PPIB, PRDX1, PRDX2, PRDX5, PRDX6, PRG4, PROC, PROS1, PROZ, PRSS3, PRTN3, PSMA3, PSMA4, PSMA5, PSME1, PYGL, PYGM, PZP, QPCT, RBP4, RNASE3, RSU1, S100A7, S100A8, S100A9, SAA4, SELENBP1, SELENOP, SELP, SERPINA1, SERPINA10, SERPINA3, SERPINA4, SERPINA5, SERPINA6, SERPINA7, SERPINB1, SERPINB12, SERPINB9, SERPINC1, SERPIND1, SERPINE1, SERPINF1, SERPINF2, SERPING1, SH3BGRL, SH3BGRL3, SHBG, SLC4A1, SNCA, SOD1, SON, SPARC, SPTA1, SPTB, STK3, SVEP1, TAGLN2, TALDO1, TCHP, TF, TGM1, TGM3, THBS1, THBS4, TIMP1, TKT, TLN1, TMEM198, TMEM237, TMOD3, TNC, TNRC6A, TNXB, TP63, TPI1, TPM1, TPM2, TPM3, TPM4, TTC39B, TTN, TTR, TUBGCP2, TUFM, TWF2, TXN, UBE2L3, UGP2, VASP, VCL, VIM, VPS54, VTN, VWF, YWHAB, YWHAE, YWHAG, YWHAZ, ZBTB18, ZDHHC20
Column: pone.0135618.s003.xls-Tabelle1-Gene_names
Caption: proteomic analysis and unprocessed output files can be found under supplementary data (S2 and **S3**)  Table with mass spectrometry output files (raw data).(XLS)  Click here for additional data file

Genes (132): A1BG, A2M, ADAMTS13, AFM, AGT, AHSG, ALB, AMBP, APCS, APOA1, APOA2, APOA4, APOB, APOC1, APOC3, APOD, APOE, APOF, APOH, ARHGAP25, AZGP1, C1R, C1RL, C1S, C3, C4A, C4B, C4BPA, C5, C8A, C8G, C9, CA1, CA2, CAT, CD248, CD44, CD5L, CFB, CFH, CFI, CHORDC1, CLU, CNDP1, COL1A1, COL1A2, CP, CPN2, DSP, ECM1, F13A1, F13B, F2, F5, FAM3D, FBLN1, FGA, FGB, FGG, FLNA, FN1, GC, GSN, GULP1, HBB, HBD, HP, HPX, HRG, HSP90B1, HSPA5, HSPG2, ITIH1, ITIH2, ITIH3, ITIH4, JCHAIN, KLKB1, KNG1, KRT1, KRT9, LDHA, LDHB, LGALS3BP, LRG1, LTF, LUM, LYZ, MELTF, MPO, MYL6, ORM1, ORM2, PARK7, PFN1, PGLYRP2, PI16, PKM, PON1, PPBP, PRDX2, PRDX6, PROS1, PROZ, PTGDS, RANGRF, RBP4, SAA4, SELL, SERPINA1, SERPINA3, SERPINC1, SERPINF1, SERPINF2, SERPING1, SH3BGRL3, SOD3, TF, THBS1, TKT, TLN1, TMEM177, TNN, TPI1, TRAF7, TRIM50, TTR, VASN, VTN, VWF, XRCC4, YWHAZ
Column: pone.0135618.s001.xls-Tabelle1-Gene_names
Caption: fresh SF medium (albumin-free medium was used to reduce interference with peptide detection, see **S1 Table**)  Table with mass spectrometry preliminary data.Output files of raw data showing proteins of the fibrin matrix releasate identified via mass spectrometry, performed on samples where albumin-containing culture medium was used. Albumin is marked in yellow. In all subsequent experiments, albumin-free culture medium was used to reduce the interference with peptide detection.(XLS)  Click here for additional data file

Paper: PMC4552838
